Paper: PMC3865406
Gene lists read by software from the paper's tables and supplementary files (Rummagene). Names were converted to human gene symbols, whatever the organism studied; row order is not kept.

Column: ejhg201377a.nxml--Gene
Caption: detected in an additional 13% (421/3240). Intragenic pathogenic CNVs were detected in 21 cases (**Table 5**)  Pathogenic exonic CNVs detected by CMA-COMP arrayNRXN1MSH6TGFB1VPS13BBRCA2UBE3ACHRNA7ANKRD11HNF1BDMDMED12GPC3FMR1L1CAM
Genes (14): ANKRD11, BRCA2, CHRNA7, DMD, FMR1, GPC3, HNF1B, L1CAM, MED12, MSH6, NRXN1, TGFB1, UBE3A, VPS13B
